Paper: PMC10060348
Source: Rummagene, which extracts columns of genes from supplementary tables. Genes are given as human symbols even where the study used another organism, and not in the table's order.

Column: 439_2023_Article_2538.nxml--Gene
Caption: The genome-wide run of VAAST **2**  Statistically-significant genes from VAAST 2.0 outputCRELD1ATG3BPTFANKRD24H1-1MEX3DP2RX4ZFP41PGM2L1KBTMD12C8orf34ADAMTS18
Genes (11): C8orf34, ZFP41, ANKRD24, BPTF, P2RX4, PGM2L1, ADAMTS18, MEX3D, H1-1, ATG3, CRELD1
